Paper: PMC7803008
Gene lists read by software from the paper's tables and supplementary files (Rummagene). Names were converted to human gene symbols, whatever the organism studied; row order is not kept.

Column: lqaa087.nxml--GeneName
Caption: L∞. We summarized the frequencies of the ‘gene contributors’, and ranked them in Table **5**  Selected frequencies for known marker genes by Linf-SClust in the clustering of the total 638 cells, which include 617 cells based on the known gene markers reported in (17) and other 21 (638–617) cells that were not assigned to any cell type in (17)GCGINSSSTPPYPRSS1COL1A1
Genes (6): COL1A1 GCG INS PPY PRSS1 SST
